Paper: PMC9708595 (part 7 of 25)
Source: Rummagene, which extracts columns of genes from supplementary tables. Genes are given as human symbols even where the study used another organism, and not in the table's order.

Column: 41380_2022_1621_MOESM2_ESM.xlsx-S1-gene_sets-NSC
Caption: All **1**  Supplementary tables
Genes (1508): RAD51AP2, CLN5, EIF2AK1, NR2F1, PSAT1, LAPTM4A, PSAP, FGF2, SRP14, TMEM141, TMEM254, REC8, TMF1, ENKD1, DYNLT2B, SLC35A2, NHSL1, METRN, ENO4, FSTL1, HSBP1, TFRC, DNASE2, MACROH2A2, PAQR6, PCED1A, CCDC146, RBM24, FSD1L, MYO15B, SCN4B, LIMK2, PCSK4, UQCRB, MLLT1, C20orf96, PAPLN, TTC21A, VWCE, SLC20A2, NME9, CPNE2, THNSL1, SUSD6, STK33, SLC25A3, MAGEF1, MED30, HSD17B10, SSBP3, CTXN1, GRAMD4, MRRF, TIPARP, STK24, HSPA9, NEK10, MAPK15, SPAG1, ZNF696, TRMT9B, SLC39A3, CFAP210, CDADC1, RASSF8, WRN, DYNC2LI1, UFC1, IFFO2, ZNF24, CFAP20, PTPN3, LRRC23, MRPS9, CSRP1, BRI3, PARD3B, INO80B, HADHB, TUFM, MAPKAPK2, ODC1, SOD1, FZD3, COL4A5, ANXA5, RO60, PHPT1, CCDC78, CETN3, DTHD1, SLC39A12, TMCO1, TMEM47, MCM3, ASB13, COL21A1, DRC1, BCAR3, KLHL27, SIAE, NFKBIL1, WDR49, POLDIP3, NRG4, CHLSN, TLE3, SLC36A4, KIF9, SLC71A2, ZNF664, TRMT10A, BAMBI, DNAI4, TSTD1, CRIP2, FLNB, FAM227A, STXBP4, CFAP69, TOB1, GEMIN8, MID1IP1, IFT27, CDK2AP2, PLTP, OARD1, MKS1, RCBTB2, C8orf76, LRRC37A2, TULP3, FPGT-TNNI3K, CDS1, TP53INP2, FBLN7, ZFP36, IFI27L2, ODF2, EID2B, SLC46A1, PARVA, SPAG16, UQCRC1, WDR35, IFT88, AMFR, CEP95, ANKRD65, ABCA5, ERMAP, IFT74, COQ9, MYCBPAP, KNDC1, PRKG1, ESYT1, SPATA6, B9D1, PPM1G, CNTN3, HIRIP3, B3GNT5, SPART, DNAH12, COQ8B, MYO1E, ANGPT1, GASK1B, OXA1L, PFDN6, TLN2, POGLUT3, SP4, SP3, E2F5, ZNF546, MRPL58, SLC7A11, TP53BP2, FAXDC2, CNN3, AQP4, PAQR7, PPP1R16A, SLC61A1, DCDC1, MOB1B, MRPL40, STPG1, ZIC2, ARHGEF26, CEP126, MAGIX, SAXO2, ARHGAP5, CNPY4, ETF1, GADD45GIP1, EFEMP1, DRC3, TWF1, SYNC, PITPNM1, STAMBPL1, SOCS2, ZNF273, HEBP2, UBC, DYRK1B, MT-ND2, DNHD1, PPP2R3B, MCRIP2, SDF2L1, MOK, KIAA1958, SLC35B2, THADA, EFNB2, SERPINI2, PECR, RWDD4, COX6B1, IMPA1, LCN12, TGFB2, GATAD2A, PTP4A1, AAAS, PTBP1, RFX4, MAP7D3, ATXN1, CACUL1, STAT3, WDR90, LDLRAD4, AGBL5, EMC8, CXCL12, TMEM17, FGFR1, GKAP1, DPCD, CRB1, SDC2, NEB, PDIA4, TMEM150A, FOXP2, RAI14, ATRAID, PIM1, PHLDA3, LRP11, MT1F, USP2, G3BP1, POLR3H, DNAAF2, ATG9B, SPATA33, PI16, CYP27A1, FITM2, DNAH6, ZNF268, NECAB2, DSE, NSMF, HSPB8, C21orf58, CCDC40, UBTD2, ALKBH5, CASP9, HNRNPUL1, G6PC3, AATF, IFT54, TTC23L, RASD1, NPC2, ENTPD2, RASGEF1B, PTPN21, PLEKHG1, SLAIN2, DMD, CERS2, SPATS2L, DNAJC10, RALY, CEP83, TMEM107, ACCS, ZNF862, HRK, ADH5, IFT52, ABAT, PHLDB3, NELFA, DYNC2I1, TMEM179B, FHL1, STK36, WWC3, TWSG1, CFAP74, UBE2D1, TRIQK, PALMD, ENKUR, MRPS18B, WDR54, TNFRSF10B, MEX3C, IGSF9B, HSPD1, PKN1, NACC1, CD36, GNA13, AKR7A2, ZSCAN29, FILIP1, PRKAR1A, PSRC1, TMEM234, ID4, BOC, PSD2, SLC1A3, PAWR, PNRC1, BIRC2, PAIP1, SERPING1, ZNF487, SERP1, MLF1, RGS9, PARD3, MAZ, SPRTN, ZNF385A, ZFHX4, ZNF140, DEXI, SCMH1, EXOC5, ATXN7L3B, PPP5C, THAP4, IFT38, ERH, SLIT3, FBN1, NIPSNAP3B, IRF3, TXLNB, FBXW8, CAST, EIF4H, EXPH5, HDGF, NTRK2, C2CD3, MEIS2, MPDZ, ZNF12, BRCA1, GDAP2, DNAI7, EXD3, CYB5D1, LIFR, CFAP96, MNS1, TP53BP1, OCEL1, DNAAF10, MED25, C4orf33, ARHGAP4, SPIRE2, TKFC, HNRNPA0, UQCC5, SOX4, PFAS, TENM4, TRAF5, DMKN, NFIX, AGT, ALDH2, NDUFAF6, SAV1, ZNF687, SLC16A10, EYA4, ALDH4A1, SAXO6, SLC25A25, LYRM7, ELN, JOSD2, SELENON, RFX2, CLHC1, MRPS28, WWOX, NME7, KCNH2, NEDD9, KLF6, ZFP36L2, PLCB4, S100A10, ZNF513, BTG2, SYAP1, NOXA1, PACRGL, TMEM138, PRKAR2A, TIPIN, ARHGAP18, PRMT5, C9orf72, TTLL1, ADAM32, WFS1, WDR31, CCDC13, TMPRSS5, MT-CO2, ACTN4, SPOP, FLACC1, SMNDC1, L3HYPDH, ECH1, SIAH1, DYNLT5, CYB561, PCBD2, CDK20, IFT122, AFG1L, DOC2A, CFAP119, EFHC1, PROS1, TTLL3, PLCE1, PLIN3, WDR27, ENO1, CEP19, WLS, C1GALT1, TOM1L1, SCN9A, PHF11, TRIM11, CLBA1, TVP23C, ARFIP1, BBOF1, GALNS, ZFP3, DPY19L2, GRIK4, MGST1, CRB2, DAG1, ZCWPW1, MAP6, ASIC3, PRR7, ZNF713, INTU, TSNAXIP1, TTLL9, RABL2B, ZNF428, ANKRD31, MORN2, GOLM2, NPHP1, POLD3, MYH7B, PHC1, TBC1D22B, GNG5, CCDC180, XPNPEP3, CTSL, LGALS3BP, RBM41, NNAT, TRDMT1, ULK4, CCN1, CBX5, ARK2N, RUVBL1, ERLIN2, IRF2BPL, NEK1, MAPK4, TK2, CHMP2B, MT1E, PDCD4, CEP120, DNTTIP1, DHX40, RGMA, DPP6, TOB2, RHOQ, GOLGA2, ZFAND3, CNOT1, MT-ND6, MORN1, OXNAD1, ERP29, FCF1, NR4A1, RETREG1, GOLPH3, ING2, MINDY1, DRC9, ISCA2, BCL6, CC2D2A, CSF1, CFAP52, DDOST, KRT10, SPTLC1, MECP2, CIRSR, FUNDC1, PHGDH, CLYBL, STMP1, ARL2BP, TUBA1A, MT-ND5, UXT, DZANK1, SFXN4, FRMD6, SETBP1, LIAT1, TSGA10, SLC49A4, CCDC88C, NADK2, CAVIN1, SH3BGR, FLNA, PLPP5, RRM2B, CCDC170, MAP2K3, USP21, GPR135, RSAD2, SOX9, MTF1, CEP112, ALDH1L1, LSM1, ADPRS, DRC2, SEC22A, CFAP68, ACYP1, CIPC, ARL5A, IER2, SPA17, NAMPT, RAB4A, KANSL1L, PCNX4, GJA1, HSPA5, MANBAL, OTUD1, LRBA, CEBPD, SELENOT, INO80C, CFAP43, ZNF544, RAD9A, ATOX1, TBCEL, CTNNA1, WWC1, DUSP22, PCGF5, ENOSF1, PAX6, SIK1, GPKOW, LYRM2, ALDH7A1, PCIF1, UBL3, PPP1R15A, SYNPO2, RHEB, ENTREP1, GADD45A, FSIP1, TTC33, DNAH11, RGL2, CENPF, IDH2, BRD3, IFIT1, DPH6, STOX1, SALL2, NINL, TAGLN, PTCH1, TMEM134, CEP162, SEMA3A, EXOSC6, LRRC28, ZSCAN18, AEBP1, NRBP2, ACACB, PPP1R14B, INTS6L, FHAD1, CAT, ZNF875, RSPH3, WHRN, IFT140, PFKFB2, ASB1, BLVRA, TMEM237, PARG, CDH11, SPARC, IFT43, PRUNE1, RFX3, LRRC34, KATNA1, ZFHX2, HEMK1, RASA3, ZDHHC11, TCTN2, SH3PXD2B, MYORG, CCDC117, TRMT1L, TUSC3, MIPEP, SVEP1, GET1, LITAF, NR4A3, ITPRID2, AK1, JUN, TAF1B, PARP9, CPSF2, MTMR2, CP, LRRC2, USP43, TMX1, WWTR1, MED9, ITGB4, IK, CFAP298, STON2, GFPT2, PBLD, WDR1, L3MBTL4, ARHGEF33, RTCB, AMOTL1, GFAP, GRAMD2B, TBL1X, UBE3D, PTPMT1, MIX23, SOX15, MAN1C1, GK, NSMCE1, DNAH2, ASPDH, LAYN, LMO2, C5AR1, SOX2, COMMD5, PLEKHA5, NELFE, FNDC3B, PDLIM5, FBXO2, CST3, ZNF800, TMEM98, AMBRA1, CMSS1, WDR19, ARIH1, P3H2, SQLE, H2AX, CHCHD2, COPRS, RCAN3, HMGB2, AK4, SLC44A1, AK9, GSTP1, MMUT, ZDHHC2, RARRES2, VPS35, MRM2, TELO2, BMPR1B, PGM1, COL6A1, HSPA2, ACTB, FAM174A, SPACA9, CD99, ANXA2, SPEF2, SMOC1, PDZD4, ZBTB41, COPE, SDHC, ATP6V1D, YES1, CALY, RNF6, H3-3B, HSPA1B, NUDT4, BBS7, GPANK1, NAF1, SNAPC1, DNAH9, BBS5, ERGIC3, TTC8, PER2, MCAT, ESD, ARMC2, RUVBL2, VWA3A, TREX1, TMEM121, MYL6, ART3, PGD, PRCC, NEK11, GCLM, RBM23, CFAP263, SERTM1, ALDH5A1, AKNA, ST8SIA1, AGPAT3, RPGRIP1L, PLCH1, ABCC9, PEX19, C6orf118, MIDN, PAICS, MX1, MRPL19, TEAD1, PARD6B, CIB1, MUC20, MRPL12, DHRS3, APH1B, PRDM5, GIN1, MRPL45, CKAP4, DGLUCY, PKM, SLC47A2, DLL1, TRPS1, MT1X, IFT56, PLOD2, FAM111A, SSBP4, PLSCR4, GABRG1, ZBED1, FRMPD2, EFHD1, RBM4B, DCAKD, ZNF768, FKBP9, NTN4, DZIP1, ABI3BP, TSPAN3, RCAN1, IRF2BP2, TCF7L2, SUMO2, COPS7B, DRC8, B3GNT2, EXT2, CPEB2, CYB561A3, ZFP1, KCNN3, MIEF2, TSPO, SURF2, CFAP97, EGR3, MAGED1, FAM124A, SYNM, ABHD3, NEBL, IKBKB, IDNK, CERS1, SOX6, EBNA1BP2, SYNE2, RSPRY1, MCL1, EGLN3, IFI6, PSPH, IQCK, BCO2, EFCAB6, TTC32, EGR1, ZNF606, HIPK3, WDFY2, TMEM91, SMC5, DYNC2I2, PPP1CB, GTF2E2, TDRP, CFAP91, RPS6KA5, STARD7, SUDS3, GID8, PRR29, BAIAP3, PFKFB3, RAPGEF1, MSRB2, ISYNA1, GAS2L1, CD9, IQUB, LIG1, WDR3, CFAP73, KDM3A, CNTRL, UBAP1, CFAP44, CAPS, MLC1, SMAD1, DARS1, SAP30BP, C16orf46, HSD17B14, BRD3OS, SLC27A5, TMBIM6, HS6ST1, SLC12A7, ANXA1, CROCC, CFAP46, DNAAF11, CCDC175, PARP3, TNFAIP1, NR2F2, COL28A1, MYL12A, ITPKC, BBS9, NABP2, MDH1B, PALLD, STIM1, IFT172, ANKRD45, SRI, PIGO, CETN2, COLQ, ADGRA3, NRARP, NBR1, TCTN1, AMPD3, CAPS2, PI15, CORO2B, AK2, MRPL3, SPAG17, KCTD9, TMEM219, GON7, DCK, AHCTF1, GPR137, STRBP, ITGB5, KLHL21, HCFC1, DEK, DPY19L1, MRE11, SLC22A15, CSPP1, NIP7, LRRC27, EMD, CFAP92, LRRC73, PAF1, ARL4C, LRATD2, THNSL2, MEPCE, TOGARAM2, UBXN11, NDE1, PLXNB1, NANS, CFAP221, ATP6V1E2, PPARGC1A, BMPR1A, ZBTB33, AKAP19, DLAT, GNL2, DYNC2H1, SDK1, PSMD10, NUPR1, MEGF9, FBF1, ASF1A, IWS1, DDAH2, VANGL2, POU3F3, DENND6B, ZBTB21, FOSB, IFT81, TTC12, TPM1, LZTFL1, DPYSL3, FANK1, COPS8, ZBBX, DNAH5, DNALI1, SASS6, TTPAL, IL34, SLC16A9, LRP2BP, DHRSX, PRTFDC1, MAP9, RSPH1, EHBP1L1, NAXE, NAV2, HADH, MTM1, DIPK2A, POU3F2, NFIC, LPAR4, MIEN1, SAXO4, GTPBP1, FAM229B, BICC1, DNAH1, MRPS16, ARMH1, RAB9A, VEZF1, CD81, PRDX6, CFAP70, LCA5, DPH5, CREB5, ARL13B, C19orf18, RAB8A, PTPRC, ZNF354C, GEMIN5, COPZ1, IGSF10, TSPYL5, GTF2F2, CANX, UBALD2, CDC42EP4, LRRC10B, ANKRD54, DNAL1, JUND, GON4L, S100B, DNAL4, MSI2, BCL7B, SRF, CCDC24, PLCD3, TMEM231, CYGB, CFAP157, ACO2, MINDY4, FAM184A, CYTH2, SCN1A, STX2, CUEDC1, CLU, KLF10, COG2, FAM174C, PASK, NHSL3, FAM161A, ZFP36L1, PARP10, SPAG8, HSP90AA1, EPHX2, MROH7, SEPTIN10, CDH2, DYNLT1, SLC14A1, CEBPG, CLEC16A, CEP43, FOS, ORAI2, RIMKLB, PPP1R42, NECAP2, FBLN1, BBS4, EFS, PSENEN, ACTG1, C11orf58, METTL15, LRP10, EMC10, NME5, ARL6IP6, SCCPDH, CD164, LYSMD3, ODAD4, RCN1, TADA3, HEATR5A, ADI1, BCL2L1, IFT22, LARS2, CCDC152, PUF60, NFE2L2, ANKRD42, IGF1R, KIF19, HSDL2, PBDC1, NR4A2, HPS3, C1orf50, RIT1, CEP41, AZIN1, ARRDC4, GOLIM4, TYMP, TUBB4B, CCDC74A, SPRY2, RPGR, LRWD1, DIMT1, ERF, APH1A, KAT5, TMT1A, NT5C, SPMIP6, PPP1R14C, ARHGAP6, CITED2, NUDT12, ECHDC2, GSTCD, KIAA0825, SPATA2, TPGS1, ASTN2, HIBADH, DUSP18, SFT2D2, CUEDC2, GRSF1, TMEM67, NFU1, PABPC1L, CEP135, RHOBTB1, TMEM128, UNC119B, FBXO32, ANTXR1, JDP2, RHOA, SLC27A3, NDUFS5, PPP1R1B, PHF13, APIP, SDK2, DNPH1, COL5A3, BMP7, ECI1, ITGB8, B3GLCT, ACSS3, NPAS3, FREM1, SH3RF1, LYPLA2, CCDC88B, TUNAR, KLHDC8A, SPATA6L, HSPBP1, ITPKB, ARX, TM2D2, SELENBP1, DNAH10, EZR, C2orf68, B4GALT2, FBXW9, PJVK, BRMS1, PLXNB2, STK38L, RBM15, RIGI, PTGR2, JUNB, HMG20B, SHROOM3, LTBP3, LMLN, YBX3, DUSP14, SUN1, RAB1B, SNCAIP, LTBP1, TACC2, PPP4R3A, NHLRC2, SIRAL2, PIGL, LIN7A, RILPL1, NACC2, CFAP54, TMEM123, WHR1, SLC37A1, PATZ1, MT1G, SPATA7, SORCS2, DNAI3, RANBP10, AEBP2, PRCP, KCTD5, AMOTL2, COQ10A, EPHX1, ZNF3, VGLL4, RILPL2, EDARADD, TTLL5, RALGPS2, POLR3GL, ARMC3, PTK7, SLC41A1, GADD45B, TCP11L2, C21orf91, KCTD2, NFIA, ZNF331, LYRM1, IER3, YEATS4, MTSS2, EFCAB11, DDIT3, DHX16, COQ7, PTPRF, BAZ1A, IMP3, PTTG1IP, LAMA1, NWD1, IFT46, CPQ, CYB5R1, OSCP1, SKA2, SCP2, DDR1, CDHR3, PPL, MSX1, FDX1, ITGA2, ANKRD9, DRC11, DNAAF1, NAT14, LRRIQ1, HADHA, TMEM158, WDR73, CYSTM1, MAOB, CEBPA, MED16, TOR3A, KIF6, DTNA, TGFBR3, HIPK1, ARHGAP39, C19orf44, CCDC30, NEK5, RPRD1B, TCTN3, LMNA, KIF27, AK3, PROSER3, PLK3, IFTAP, HAGHL, RNASEH2B, CSTPP1, SCAND1, AGPAT5, IMPACT, PARP4, VSTM4, RPAP3, FAM120C, CFAP251, KATNIP, CXXC4, YPEL5, DBR1, SPEF1, SSRP1, PIM2, CNPY3, ST6GALNAC6, DEDD, OGDH, MYO5C, SLC15A2, ANKMY2, DDB1, SPG21, FAM181B, SRSF3, JHY, C8orf34, MYO10, BORCS5, CBY1, SAMD1, CCDC181, MATN2, PRKX, MTA1, SYPL1, REST, IFT57, BCAT2, CKB, FBXO36, PDLIM3, YIPF3, FAT1, MRPS2, ZMAT1, HIGD2A, LRRC45, CTNND1, CFAP53, MTHFSD, RIPOR2, DUSP1, CWC25, SSPN, C1orf198, CHMP2A, RAB22A, SLC39A9, TMEM106C, MKNK2, DENND2B, NUDC, GLIS3, TMEM232, CCAR2, CCDC184, ATF5, ARC, SSBP2, KCTD13, GNPDA1, CMBL, ODF2L, VIM, TEX15, EXOSC7, DZIP3, STAT1, PKIG, PRPS1, AGBL4, PRDX5, PRDX1, CCDC191, METTL16, CDKL3, KLHL32, PAMR1, CPT1A, WDR13, PER1, TRIM66, ACOT11, EOGT, HNRNPF, TPPP3, SPTSSA, MST1, GTF2H2, ZNF280C, ZNF317, CCDC39, SALL1, TPM4, IGFBP5, SLC25A17, PPARA, COTL1, PRKD1, ID1, ZNF717, LYPD1, CCN2, YIPF5, ABL1, FUZ, ATP2B4, PPP1R12B, PPIL6, SLC30A5, PBXIP1, GFOD2, CTPS2, PTRH1, ZC3HAV1, PEX6, TRIP6, CAPRIN1, ABITRAM, DDAH1, GPR37L1, CAB39L, RXYLT1, ADAMTSL3, SLC18B1, EXOC4, DNAH7, DDX54, IRAK1, KDM6B, EEF1A1, KATNAL2, TUBB2B, CFAP418, SOX11, C1orf174, HES1, PCYT2, MAN2B2, HYDIN, POLD2, TRIL, NEURL1B, DNAAF5, NEK4, KEAP1, AP4M1, PHKA2, PLEKHB1, ZFAND6, DNAJC25, LRRC9, RABL2A, ZNF629, MRPL15, BHLHE41

Column: 41380_2022_1621_MOESM2_ESM.xlsx-S1-gene_sets-END
Caption: All **1**  Supplementary tables
Genes (1563): P4HA2, MTLN, TMEM59, GHITM, SLCO2B1, SIK1, CDKAL1, SLC25A6, RPS6, ENY2, TRIB2, MYO5C, FMNL3, FIS1, DESI2, ITM2B, PTPRM, BCL7B, CAVIN2, RPL35, IL10RB, RAB21, NUDT14, RNF138, SLC25A33, PGK1, SHKBP1, NEK7, TMEM256, CDC34, SLC9A1, MKNK2, YBX3, THAP4, TGFBR3, IGFBP3, STYX, LEPROT, ITGA6, RPL21, PNRC1, TIMM10, SYNGR2, CCT5, LMNA, LPP, TMBIM1, MYH9, CCNY, TWF2, STX4, EGFL7, PIAS3, TRIM38, RHOC, RNASE1, PARP14, C19orf53, RBMS1, UTRN, SLC16A2, NDST1, ACTG1, CCDC22, DSP, MINDY1, ITGB1, MYO1C, FN1, SLC30A1, UBA52, RALB, STX12, PARVB, SLC20A2, GALNT18, MOSPD1, WASF2, SUSD6, HNRNPA1, CCDC3, POLR1D, SCML1, SH2D3C, EXOSC3, SYPL1, GMPR2, IFIT1, PCBD1, POMP, WDR1, CGGBP1, UEVLD, SUPT4H1, CD55, PARD3, MIER2, ARFIP1, TMSB10, TMEM123, YIPF1, MRPS28, HS3ST1, TLE1, AIF1L, PRXL2A, VAMP7, TBPL1, KCTD12, UCK1, PNPLA2, PDK4, EIF2B2, SELENOK, ZFHX3, PICALM, LTBR, TJP2, CDV3, EPAS1, NOP10, VASP, PRR13, ADAMTS9, SDCBP2, TMEM115, RPS21, CALD1, TEP1, PARVA, RIPOR1, CLTA, MT1F, MSRB3, ARHGAP10, BOD1, BLVRA, ARL5B, ATP11A, GPKOW, EEF1D, ABCA1, IFITM3, SMAD7, SERPINB6, RPS7, DNAJC8, PDHB, MAFK, XRCC6, PPFIBP1, ZMPSTE24, MSX1, VBP1, PSMC3, PHF23, CSNK2B, KTN1, MAGT1, EIF3I, CHST2, RPL41, NFKBIZ, GBE1, ZNF674, CCT7, CYBA, ANKS1A, PALD1, MAP3K8, BUD31, ATP6V1G1, LIMS2, GRAMD1A, CCND3, NDUFA11, BACE2, SPARC, ST7, SLC38A5, SH3BGRL2, ELF1, EFEMP1, RPL38, IRF2, CDKN1B, BHLHE40, TSFM, TMEM50B, DDX59, DCN, ZNF480, IRF1, STOM, AGA, HERPUD1, DSTN, BTF3, SOD1, IFIT3, EIF4G2, RPS23, MRPL54, PSMF1, UNC13B, GNB1, LRRC17, ZNF503, CD99, RNF19B, RHOJ, S100A6, RNF114, SS18, SLC12A2, PLK3, TPM4, ADRM1, GTPBP2, JUNB, RPN2, CRK, SIVA1, WARS1, PDGFRB, PIP5K1C, CYB561D2, LRRC59, RCBTB1, IGF1R, STX8, RSU1, LRCH1, FCHSD2, GPCPD1, HBEGF, SCARF1, SAV1, UBALD2, TAGLN, MOCS2, ATN1, CYSTM1, ALDOA, RPS13, TMSB4X, ETS1, DNAJC15, ACTN1, COMT, LSM4, TYMP, GNG11, RPL36AL, SLC31A1, RTF2, CERK, NAA38, COL4A1, MT2A, FAAP20, ISY1, CREB3, GAS6, BAHD1, FLNA, SLC41A3, DUSP1, HMGB2, PRELID1, RAB27A, VAT1, RPS4Y1, NCBP2AS2, CREM, PLPP2, GNAI3, BET1, FAU, EFCAB14, SYF2, SLC7A1, NR2F6, SNRK, ICMT, ALYREF, AHNAK, AIP, CTSO, NIPA2, LDHA, NRAS, LLGL2, UQCRFS1, PDE9A, CCT6A, PES1, MAF1, NOSIP, FILIP1L, TIMP3, ZBTB38, CALR, TMPO, VRK2, G3BP1, PDE10A, BTG1, ATP10D, TMED9, TMCC3, RPS20, CTBS, ABT1, KLF3, LHX6, LRP10, PCBP1, PLSCR4, TNFSF12, CEP112, MX1, CCDC12, RPL35A, SLC38A2, TRIM56, ANGPTL4, MYO10, ZFP36, RUNDC3B, ATP5F1E, USP6NL, NDUFB5, BGN, THSD4, ARID3B, COX5B, GOLGA5, STAT3, TRIP6, TAOK2, PHF10, RPLP2, SELENOM, HEG1, MAP4K2, CD63, HERC2, ACVR1, RIN2, APOLD1, ABHD17A, ZCCHC24, ANKRD40, NUCLEOLIN, RPS10, ACTB, SLC61A1, TSPAN9, PALMD, MT-CO2, CERS2, C2CD2, GNG5, TINF2, GMNN, HNRNPAB, TRAM1, CDK2AP2, EFHD1, SAMD9L, MT-ND3, RECQL, GALNT15, IER3, RPL31, MGAT1, CLIC4, AXIN2, LAMP1, HIGD1B, CDC37, SERPINB1, MT1G, AMOTL1, HEBP2, UFD1, MCMBP, ADIPOR1, PLPP1, ERH, COX14, TIPE1, LZTS1, MPP1, PRKD3, CCDC47, CKMT2, STK10, TMEM248, TMX1, ASS1, UBE2R2, USP12, GPX1, EFNA1, PARP4, RPSA2, ATP1A2, NDUFA6, JAG1, RPN1, MOB3A, RIGI, BACH1, CTNND1, MOB1A, CHRAC1, NFE2L2, PPA1, ST13, TNFAIP1, PSMB3, CARD8, RAB11B, NR1D1, ARRDC3, NACA2, ARAF, KDELR1, SLC6A12, RPS11, AKR1C1, COX17, NDUFA13, MAPK3, TPM1, TUBB, GOLPH3L, RPS16, CDYL2, EGLN1, KRT10, RPS4X, RNF145, LEPR, NDUFS6, MAP3K11, HPS3, TEX264, JCAD, RAB2B, S100A10, GLMP, CDH11, PVR, SIGIRR, CCNDBP1, SLC52A2, TUBA1B, APOL6, PTPN21, CYTH3, BLOC1S1, MYO1B, DRAP1, PPP4C, RPL23, IGF2R, CNN3, NECTIN2, BLMH, PINK1, NFATC3, YIPF5, EIF3A, RPS8, PPP1CC, CTNNB1, RPS29, WIPI1, MXD4, SLCO4A1, PLAT, RAB1B, ATF4, SULF2, UNG, MFSD2A, DNAJC21, LMAN2, UQCRQ, SF3B5, TRMT112, TXNIP, H1-10, RND3, LGALS1, ABHD5, LRP8, RPL36, SLC3A2, SNX12, RPS6KA2, TMEM223, LAMC1, UBXN1, TBC1D10A, CALCOCO2, MANEA, GPD1L, PPP2R5A, GSKIP, INPP5K, AKR1B1, TESC, SNX6, NDUFAF3, NFKBIA, COX16, LMBR1, MAP3K1, ADAMTS4, CCNI, LAP3, ABCB1, NRP2, SSH1, CD151, EIF3D, OPTN, PLS3, COX7A1, ASMTL, SNAPIN, FZD4, S100A13, GPX3, JAG2, EIF1AY, ZIC2, BST2, SH3BGRL, SYNJ2BP, AK2, SLC39A7, PPARD, LAMA3, SLC1A1, ANAPC13, MRPL34, UQCC3, PREB, NOTCH3, GNA11, CTDSP1, COL18A1, RPSA, MT1X, NPC2, UXT, TRIR, PALM, UBE2M, MAOA, PRDX1, ACTN4, HDAC7, LY6E, UAP1, ATP5PD, SLC16A1, PTN, DEPP1, S1PR1, MPND, CP, ZNHIT1, COX6C, ARHGAP27, ARFRP1, CSTB, PIGC, EEF1A1, RPL30, SRGN, LSM2, MYL12A, FAM107A, GADD45B, CCN2, CASKIN2, KCTD5, IVNS1ABP, PSMB2, TMOD3, CCDC85B, MRFAP1, NECAP2, IFI16, RBM42, NUPR1, ZNF22, CIB1, CAVIN1, KDM3A, LMO2, PPP1R14A, MCC, CCNG1, SOCS2, HPCAL1, GNB2, TNIP1, NRARP, SSU72, CPT1A, YIPF3, PPT2, LRRC8A, AFAP1L2, RPS27L, PMEPA1, KLHL20, MYL12B, GJC1, PLIN2, RPS27A, STT3A, PANK4, SWAP70, FAM91A1, RAI14, CMPK1, MAP3K20, RABAC1, ST6GALNAC3, CHCHD1, MAPKAPK2, HSBP1L1, RIT1, NR1H2, TLN1, ECM1, SEC61B, BRI3, EPB41L4A, CTNNBL1, SSR2, SPAG7, PSMA7, AFF1, BAZ1A, SCARB1, TLK2, SRSF3, ARL4A, IL6R, GOLPH3, TNFRSF1A, EBF4, EMP2, ANO6, HLA-E, ALDH9A1, ATL3, CD59, GNS, IL13RA1, PELI1, ADIPOR2, RAB5C, EIF4EBP2, NANS, SLC38A3, CTNNA1, CFH, MT1E, SBDS, HBA2, CXCL12, VSIR, FAM111A, TCEAL9, CEBPG, SAP18, HTATSF1, LAPTM4B, SHF, PTPRG, WNT2B, PLCB4, RAB7A, HYAL2, TPT1, PON2, CTDSP2, TGFBRAP1, ANGPT2, PAPSS2, C14orf119, TAPBP, ETS2, ALAS1, GARRE1, ARHGAP29, ZIC1, ESAM, MRPS23, SESN3, MYORG, EVA1C, CNDP2, NDUFB7, GNB4, MPZL1, PSMB6, IFI27, ACTR8, TSC22D1, ZFAND2A, DUSP23, STAT1, NAA30, IER5L, SPARCL1, URM1, MXRA7, CIAO2B, RFXANK, RFTN1, SERPINB9, CCND1, RPL27, DNASE1L1, PCGF2, DEAF1, SYNE2, RPLP0, CAV2, PPARGC1B, CCNL1, COX8A, SDF2L1, CFL1, OBI1, TMEM50A, MMP28, LAMA4, GLO1, ATP7B, PLXND1, PLEKHG1, DUSP6, TZMP1, ARLN, RBM12, CDR2, GLRX3, NR2F2, RIC8A, INAFM1, DAXX, CALU, MCAM, SUMO2, OST4, PKN1, LHFPL6, PLOD1, ABCG2, NFKBIB, MCL1, RHOA, ZBED1, DDR2, DUSP7, KANK2, NBEAL2, IFI44, MYADM, ARF1, AGFG1, PODXL, PTPRB, PTMA, MFAP3, CNBP, FOXP1, MPG, IFI44L, ELK4, EEF2, GFUS, CCDC107, SP100, DLC1, RPS3, LPCAT3, LAYN, IFNAR1, RPL17, PML, RASSF1, MAN1A1, CEBPB, EMC6, COMMD7, SNRPB, HNRNPH2, ALS2CL, CCNQ, FCHO2, TM4SF1, NDUFB2, CNOT8, RPL32, SLC38A11, HOPX, TACC1, RPL24, COCH, TGM2, TGFBR2, SERINC3, ATOX1, USP1, TSPO, COQ10B, CDC42, HINT2, SHANK3, QPCT, ZFX, ISG15, HNRNPF, H1-0, CRIM1, IFI27L2, CA2, CLDN5, LCORL, SLC7A11, ADGRA2, SHMT2, LMAN1, EPS8, PPIA, FAM241A, XAF1, RPL29, SERBP1, EIF2AK2, FERMT2, OS9, RPL12, NAMPT, PDCL, RCSD1, MYRIP, VOPP1, SLC2A1, IFI6, DDAH2, YES1, LAMA5, CRIP2, SNRPG, TPST2, ILK, DOHH, FLYWCH2, PKIG, SLCO1A2, BCL7C, GADD45A, PRRG1, FAM174C, ARRDC2, PRRX1, OBSCN, UACA, CARHSP1, FGF1, FLT1, IQGAP1, KLF10, COBLL1, ZDHHC5, ID1, RILPL2, SMNDC1, COX5A, TM9SF2, TM6SF1, KCTD10, SLC39A1, MTUS1, TRAPPC1, BTG2, ATP5MG, ECI2, KBTBD2, C11orf68, ILF2, ORMDL3, SNAP23, ADAMTS1, NDUFB11, RPGR, ANKRD37, WDR13, CNOT6L, RNF5, NUCB2, P4HB, ATRAID, HLA-A, SDHAF2, ISYNA1, HSPA5, DNM2, RPL18, TMC6, NOTCH4, METTL9, SGMS1, CDH6, LYSMD2, GRB10, GLRX5, ECH1, MRPL40, KDELR2, LZTS2, CSTF2T, IGBP1, BNIP2, MT-ND1, HACD2, ELOVL7, S1PR3, DAZAP2, EEF1E1, MRPL24, SHISA5, RHOB, SLC19A1, ELOVL1, SEPSECS, HAT1, INSR, MRPL52, NR4A1, MRPL12, TXNDC9, CRTAP, AMH, EFNB2, WBP1L, PACSIN2, RASGRP3, LPL, HSPA1A, ELOA2, CFLAR, DRG1, RSAD2, NELFB, RWDD1, PLXDC1, CSF1, LAMTOR5, APOD, KIF1C, FBLN1, ST3GAL1, EPHA3, ID3, MRPL51, PLIN3, DPM3, MT-ND4L, VWA1, COPE, LAMB2, SETD1A, PLAAT3, MRPL33, ACKR1, PLSCR1, MYL6, VKORC1, ENG, BEND7, SEMA4C, ZBTB46, FAM32A, ADIRF, TUBG1, CRISPLD2, ARFGAP3, SPCS3, HACD4, BEX5, MRPL20, TAX1BP3, TNS2, CFDP1, SLC8B1, EFHD2, PFKL, EPS8L2, ITM2A, KIF5B, GPR108, CPNE8, RPF1, NHERF2, NOP9, NR4A2, RRAGC, DDIT4, SLC71A1, RGS5, PPP1CA, TMEM87B, NOC3L, PPIB, CNKSR3, FSTL1, DENND2C, PSMB4, PXN, CENPB, MGST2, USP39, MFSD1, MEPCE, FCF1, STARD3NL, RPS27, MED1, WDFY1, LAMTOR1, RPL4, POLR3GL, CDC42EP4, PDXK, SLC12A7, KLHDC8B, TSR3, MRPS18A, COXFA4L2, CEBPD, GPRC5C, RPL7A, RNF181, SEPTIN9, ESYT1, MT1M, SZRD1, HILPDA, RPL14, TMEM11, SOD2, CDH4, ESYT2, ILRUN, PDE7B, SMOX, HSPA8, SASH1, TOMM7, BRK1, PROS1, NDUFA8, GSN, ATP6AP1, HDAC2, ITGA10, RPL37A, OAZ1, ARHGDIA, PPP1R35, SYT15, MCM3, DNAJC1, TM9SF3, LGI2, TNS1, SVIP, PSME1, PRDX4, TIMM8B, TYSND1, APH1A, PRSS23, BMPR2, IARS2, RPS6KA3, GORAB, SBNO2, PTTG1IP, STAT6, JAM2, PEF1, HES1, WDR83OS, SYNM, ABCG1, NAPRT, MVB12A, ARPC1B, TAF13, HLA-B, DSE, UNC50, PET100, GNAI2, POGLUT3, SMTN, TCF3, MIEN1, PHLDB2, PTPN14, KLF2, ADGRF5, ARSD, BFAR, IFTAP, RPL34, RAB1A, ZNF358, CYFIP1, EOGT, FTSJ3, SHROOM1, MAPK1IP1L, PTBP1, HSPB1, CPNE3, DAB2IP, GABARAPL2, SLC2A3, PDCD4, AP3S1, TAMALIN, SNRPB2, PGAP6, PYROXD1, ATP6V0E1, DNAJA1, RPL28, MT-CO3, LAMTOR4, TMEM179B, NDUFB10, PTH1R, YIF1A, RBM15B, CHMP5, SRRD, ARHGAP18, IFITM2, MEA1, PAK2, LAMA2, RAP1A, IFNGR1, AKT1, SMC1A, PTEN, DNAJB11, TANC1, MTRF1L, ST6GAL1, CAPNS1, TWF1, ATP1B3, SPATA2L, BCL2L1, PCBP3, SMAD9, EDN1, HIF1A, RASGRP2, JAK1, POLR2G, FEM1C, PIEZO1, FOXO1, FCGRT, LIX1L, SELENOS, ANXA5, BCL9L, TMA7, MMD, SLC16A14, DDX23, TSC22D3, HNRNPM, PTP4A3, RPLP1, EFEMP2, RBM17, POLE3, PTPMT1, GRN, H2AZ2, SKA2, HEXB, CEMIP, LAPTM4A, SNX3, WWC2, ETFB, AUTS2, ELOB, UBC, FAM114A1, SERPING1, PHF11, NOP53, CPM, TMEM109, SCP2, ANXA2, GUK1, GADD45GIP1, PARP9, BCAR3, PSMB1, SH3BGRL3, FGD6, ZBTB17, CRAT, ATG3, UBE2L6, RPL27A, SCO1, AP3M1, FOSL2, SPRED2, RPL13A, WIZ, ZDHHC7, CANT1, PYURF, SLFN5, SORBS3, CYGB, RACK1, FKBP5, HSPA1B, VIM, MRPL28, MRPL47, ABRACL, EIF1, RPL11, PRKX, FURIN, GATAD2A, HLA-C, B4GALT3, TBC1D4, EIF3L, EIF4A3, CPD, TPM2, LACC1, IMPDH1, ENTPD1, GET3, HBA1, CD46, NUDC, GABARAP, MT-ND2, FRMD8, TWSG1, RHOBTB1, COL4A2, GABPA, ZNF593, POLR2L, UBA2, TNFRSF14, RPL5, RGCC, MOB2, LRRC8C, C12orf57, HIPK3, MIDN, H3-3B, TRIM22, CMTM6, CDC73, EDF1, CD2AP, PRMT1, PTMS, FOS, PIK3R3, ADGRL2, ECE1, ARPC5, ENDOD1, REST, ST6GALNAC4, SF3A2, PSMB5, CEMIP2, AAMP, MAGED2, RAPGEF1, TMEM219, MLLT1, ITGA1, ATP5MC3, RAB11A, SRSF4, AHCY, PEDS1, SELENBP1, POGK, SHROOM4, ADNP2, MDK, MSN, TFRC, C11orf96, RPL13, POLR2M, UBE2J1, PAWR, SEC14L1, RPL19, GSTP1, ZNF761, NEU1, MIDEAS, NES, BTNL9, TFPT, TRIM47, ITPRIPL2, MVP, SHC1, C2CD4C, CYB5A, ELOA, RPS2, BAMBI, MRPL14, AKAP12, ZEB1, RPIA, RPS9, SURF1, LARS2, SSR4, PSME2, PSMD8, SSR3, PPM1F, SPOCK2, CYB5R3, SLC5A3, ZNF395, HLA-F, PIM3, SELENON, TJP1, FKBP1A, BSG, RPL3, DOCK1, CISD3, RPS5, BDH2, SET, TSPAN14, INPP5A, ITGB5, ITIH5, HNRNPA0, CHMP3, SRP14, RBMS3, RTRAF, OSTF1, RAPGEF4, TBL2, CD320, NET1, PAFAH1B3, RAP1B, SEPTIN10, MT-ND4, ANP32B, VCL, SP110, WWTR1, CHST12, IGFBP7, VCP, NDUFA1, RPS19BP1, RRP36, RABIF, EEF1B2, RPL8, PCNP, RPS28, CCDC50, CAP1, LGALS3, TMBIM6, TSSC4, FLNB, IL6ST, ETV6, RAB5IF, SLC25A5, GTF2A2, DNPEP, CHMP2A, MT-CYB, STAB1, C1orf54, FRY, TPI1, RAC1, EIF2S2, CCM2, RASSF8, VWF, ANAPC10, SAP30L, SLC39A10, NOVA2, FAM43A, GAPDH, NEK3, ELP5, CD9, HAP1, BCAP31, FKBP9, NUCB1, RBM8A, RPS6KA4, NACA, MANSC1, HES4, DAD1, ZBTB10, ARFGEF2, IRAK4, RFX5, NDRG1, CDKN2D, ADCYAP1, CAST, AP1M1, PMF1, ARL15, MAP3K3, DEK, SLC26A2, PSMD7, MT-ATP6, SPTBN1, ARL2, RPS12, BCKDK, ARPC1A, NEDD9, ZCRB1, GSTO1, RNPEPL1, CGNL1, MGLL, XBP1, DAB2, TCN2, SLC7A5, CTTNBP2NL, PRELP, IFNAR2, TMEM14C, REEP3, EIF3K, CALCRL, SNRPD3, SLC2A4RG, SELENOW, POP4, ZBTB8A, RPS24, MFGE8, MED16, DOCK9, RAD23A, ARF4, LIMS1, PDLIM7, SAT1, DXO, TAGLN2, EI24, PRADC1, FOXN3, SEPHS1, ZC3HAV1, GPR85, NSMCE1, RALY, ADAM15, RCL1, RPP25L, CWC15, RPL9, SURF4, CCDC124, EPHX1, HDGFL3, SDCBP, BBS9, B3GNT2, SLC5A6, SH2B3, APRT, PFN1, SERF2, C1orf115, YBX1, B2M, FNDC3B, NDUFB9, PCDHB16, XRN2, TPM3, ABL1, KLF6, MYLK, SHLD2, KLF9, CSDE1, DYNLT3, AMOTL2, A2M, PIK3C2A, TMEM44, TMED2, NOTCH1, REXO2, ERAP2, MBD2
